Paper: PMC12816729
Gene lists read by software from the paper's tables and supplementary files (Rummagene). Names were converted to human gene symbols, whatever the organism studied; row order is not kept.

Column: 41467_2025_67356_MOESM4_ESM.xlsx-Figure-2C-Relative_proportions_of_each_immune_cluster_between_HPV-_n_13_and_HPV_n_10_PSCC
Genes (8): C5 C4A C7 C12orf57 C2 C6 C9 C3
